Paper: PMC10799059 (part 4 of 4)
Source: Rummagene, which extracts columns of genes from supplementary tables. Genes are given as human symbols even where the study used another organism, and not in the table's order.

Column: 41598_2024_51681_MOESM3_ESM.xlsx-Supplementary_Table_2-Unnamed_89
Genes (300): ACER3, ACTA2, ADAM22, ADAM23, ADAMTS2, ADH5, AGO2, AKT3, ANGPT2, ANKRD22, ANKRD29, ANKRD46, ANLN, APOC1, ARHGAP8, ARL6IP6, ARNT2, ASAP1, ASCC3, ATAD2, ATL2, ATP11C, B4GALT6, BRIP1, BST2, BUB1B, C11orf96, C6orf141, CALD1, CAPRIN1, CASK, CBX3, CCL2, CCNA2, CCNE2, CCNF, CCT6A, CD14, CD200, CD274, CDC7, CDCA7, CDH11, CDK1, CENPE, CENPF, CENPK, CENPU, CEP135, CEP55, CHEK1, CHI3L1, CHN1, CKAP4, CLASP1, COL15A1, COL1A1, COL1A2, COL27A1, COL3A1, COL4A1, COL4A2, COL5A1, COL5A2, COL8A1, CPAP, CSAG3, CTSC, CXCL10, CXCL11, CXCL9, DBF4, DDX60, DEPDC1B, DIAPH3, DLGAP5, DNA2, DNAJC9, DOCK4, DOCK7, DPY19L1, DPYSL2, DRAM1, DSCC1, DTL, DUT, E2F3, ECT2, EFNB2, EIF5A2, EMILIN2, ERAP1, ERI1, ERICH1, ERO1B, ESCO2, EZH2, FANCI, FAS, FASTKD1, FBN1, FCGR1A, FCGR2A, FCGR3B, FERMT1, FGF2, FIGNL1, FKBP5, FLVCR1, FMNL2, FN1, FRRS1, FZD7, G3BP1, GAD1, GALNT11, GART, GATA6, GBP1, GINS1, GJA1, GLS, GMNN, GNLY, GORAB, GZMA, GZMB, GZMH, HAUS6, HAVCR2, HDGFL3, HELLS, HIVEP1, HMGB2, HNRNPA2B1, HNRNPLL, HOXC6, ID2, IDH1, IFIH1, IFNG, IGSF6, IKBIP, IL15, INHBA, INPP4A, IPO5, ITGAV, KCNMA1, KIF11, KIF15, KIF18B, KIF23, KITLG, KLHL5, KNL1, LAMB1, LAMC1, LLPH, MAD2L1, MANEA, MASTL, MBTD1, MCM4, MCM8, MCMBP, MELK, MINPP1, MPHOSPH9, MTF2, MTR, NAP1L1, NBN, NCAPG, NDC1, NDC80, NEDD1, NEMP1, NFE2L3, NFKBIA, NFYB, NID1, NPNT, NUF2, NUP58, NUSAP1, OSBPL1A, OTUD6B, PAPSS2, PARPBP, PATL1, PBK, PCLAF, PCNA, PGAP1, PHF20L1, PIWIL4, PKP4, PLA2G7, PLAU, PM20D2, PMAIP1, PMS1, POGLUT1, POLE2, POSTN, PRC1, PRKDC, PRNP, PRR11, PRRX1, PTGS2, PUS7L, QDPR, QSER1, RACGAP1, RAD51AP1, RAN, RASSF4, RBBP8, RBBP9, RBFOX2, RBMX, RCN1, RCN2, RFC3, RIF1, ROBO1, RRM1, RRM2, SCAI, SCML1, SFXN1, SGO2, SLC25A40, SLC39A14, SLC39A6, SLC44A1, SLC9A7, SLCO5A1, SMC1A, SMC4, SOCS1, SOCS2, SOCS5, SOX4, SPARC, SRSF10, SRSF3, SSX2IP, STAR, STAT1, SULF1, SYNPO2, TDG, TFEC, TFRC, THY1, TIA1, TIGAR, TM7SF3, TMEM200A, TMEM38B, TMPO, TNFAIP6, TNFRSF10B, TNFRSF9, TNFSF15, TOP2A, TTF2, TTK, TWSG1, TYMS, U2SURP, UHRF1, UNG, VANGL2, VASH2, VCAN, VEZT, VRK2, WDHD1, WDR91, XAF1, XPO1, ZBED3, ZBTB35, ZGRF1, ZNF121, ZNF180, ZNF195, ZNF260, ZNF267, ZNF286A, ZNF367, ZNF431, ZNF84, ZNF92, ZNRF3, ZWINT

Column: 41598_2024_51681_MOESM3_ESM.xlsx-Supplementary_Table_2-Unnamed_90
Genes (165): AADAC, ABCA12, ABCA5, ABCB1, ABI3BP, ACACB, ACSM3, ACSS3, AHNAK2, ALPK2, ANPEP, ANXA8, ARSD, ART3, ASS1, BEND7, BICD1, BTNL9, C19orf33, C7, CAPNS2, CCDC190, CCDC9B, CCL7, CD109, CD72, CEACAM6, CFAP263, CFAP70, CFB, CHI3L2, CIMIP1, CLCA2, CLIC6, CNTNAP3, COL27A1, CR2, CRABP2, CTAG1B, CUL9, CWF19L2, CXCL17, CXCL5, CXCL6, DACH1, DCBLD1, DCX, DEFB1, DMKN, DNAJC6, DNASE1L3, DNER, DOCK5, DYNLRB2, EFHB, ELF5, FAM81B, FBXO2, FCRL3, FREM2, FZD8, GABRP, GC, GDA, GFOD1, GJB2, GLYATL2, GREB1, GRIN2A, GSTA1, HAS3, HRCT1, ICAM4, IL13RA2, ITGAL, JAML, KRT14, KRT23, KRT24, KRT4, KRT6B, KRT7, LAMA1, LCN2, MAGEA11, MAGEA3, MAGEA4, MAMDC2, MAP1B, MAP2, MCOLN3, MFAP3L, MFAP5, MMP28, MMP7, MPP7, MS4A1, MSLN, MTERF2, MYBL1, NLRP7, NNMT, NPY1R, NQO1, NTS, OLFM4, OMG, PDK4, PDPN, PDZK1IP1, PI3, PIGR, PLP1, PRH1, PRKCB, PROM1, PROS1, PRR4, PXDNL, RAB40B, RADX, RARRES1, RDH10, RNF128, RORB, RRAD, S100A12, S100A7, S100A8, S100A9, S100P, SACK1C, SCEL, SCGB3A1, SERPINA1, SERPINA3, SERPINB3, SERPINB4, SERTAD4, SLC26A4, SLC4A4, SLC6A13, SLC6A14, SLC6A15, SNTN, SPMIP6, SPRR1A, SPRR1B, SPRR2A, SPRR3, ST6GALNAC5, ST8SIA1, SULT1E1, SUSD2, TCL1A, TF, TFCP2L1, TGFBR3, TMPRSS3, TPD52L1, TRPM8, UGT2B4, UPK1B, ZG16B, ZNF322

Column: 41598_2024_51681_MOESM3_ESM.xlsx-Supplementary_Table_2-Unnamed_91
Genes (386): ADA, ADAMTS1, ADAMTS5, ADCY10, ADGRG2, ADGRL2, AK3, ALCAM, ANKRD20A1, ANKRD36B, ANO1, ANXA3, APPL1, ARHGAP18, ASB17, ASB9, ASPM, ATRX, AVIL, B3GALNT1, B4GALT6, BCL2, BCL2A1, BCLAF1, BLVRA, BMP2K, BOD1L1, C14orf39, C2CD4A, C3orf52, C4orf46, C5orf24, CADPS, CALB1, CAPN8, CAPZA2, CATSPERB, CBX3, CCDC50, CCL15, CD274, CDC25A, CDC42BPA, CDKAL1, CEL, CEP290, CEP295, CEP57, CEP76, CFH, CFTR, CHD4, CHRM3, CHRNA7, CLDN18, CLIC2, CLK4, CLSTN2, CMPK2, CNR1, CP, CPEB4, CRISP3, CROT, CRYZ, CSAG3, CSPP1, CTTNBP2, CXCL8, CYCS, CYP4X1, CYP7B1, DCUN1D1, DDHD1, DDX17, DDX3Y, DESI2, DHRS2, DHX9, DMD, DNAJB14, DNAJC21, DNAJC3, DNM3, DSC2, DSC3, DYNC1I1, DYRK2, EHF, EIF1AY, EIF3F, EIF4G1, EIF5A2, ELL2, ELSPBP1, ENPP2, ENPP4, EPHA4, EPRS1, ESCO2, ESF1, ESRRG, F5, FABP4, FABP7, FAIM, FAM120A, FAM171B, FAR1, FAR2, FBXW7, FLRT2, FMNL2, FNDC3B, FOXA1, FOXP2, FST, FXYD2, FYB2, G2E3, GALNT1, GALNT7, GATM, GDF15, GHR, GJB6, GNG12, GREM1, GXYLT1, HAUS6, HBS1L, HELLS, HEPACAM2, HEPH, HERC5, HLA-DQA1, HMGA2, HNMT, HOXA9, HSP90AA1, HSP90AB1, HSP90B1, HSPA4, HSPA4L, HSPD1, HYCC2, IFIT1, IFIT2, IFIT3, IGF2BP3, IGFBP5, IGSF10, IL15, ILF3, IMPACT, ING3, INSYN2B, IPO7, IQGAP1, IRAK3, KIT, KL, KLF5, KLHL13, KLHL24, KRABD1, KRAS, KYNU, LACTB2, LARP6, LGALS4, LIFR, LIMS1, LIN28B, LMO7, LPAR3, LPGAT1, LPL, LRP12, LSM5, LTN1, LUC7L3, LYAR, LYPLA1, MACIR, MAP3K20, MATN2, MBNL1, MBNL2, MCTP1, MCTP2, MDM2, MEGF10, MEOX2, MEST, MIB1, MMP1, MMP10, MOB1A, MOCOS, MPPED2, MTAP, MTHFD2, MUC15, MYO6, NAA15, NADK2, NAMPT, NASP, NBPF14, NCEH1, NDUFS1, NEDD1, NETO2, NEXN, NKTR, NPAS3, NR1D2, NRXN1, NT5DC1, OAS1, ODAM, OLA1, OTX2, OXR1, PAPOLA, PAPPA, PARM1, PDC, PDE5A, PDP1, PGM5, PHACTR3, PHLDA2, PIR, PKIB, PKN2, PKP4, PLAG1, PLAT, PMAIP1, POLR3G, POPDC3, POSTN, PPA2, PPIA, PPIG, PPM1K, PRKAR2B, PRKD3, PRMT3, PRRX1, PRTFDC1, PSG5, PSME4, PTAR1, PTGS2, PTHLH, PTPRR, PTX3, QSER1, RAP2A, RASSF6, RBBP4, RBM25, RBM26, RBM39, RBMS3, REL, RET, RGS1, RIF1, RIMS2, RNASE4, RPE, RPRD1A, RSAD2, SAMD9L, SAP30, SART3, SCAMP1, SCGB2A1, SDHAF3, SEC63, SEH1L, SERBP1, SERPINI1, SESN3, SETD9, SF3B1, SFRP2, SFXN1, SGO2, SHISA2, SIM1, SINHCAF, SLC12A2, SLC22A3, SLC25A32, SLC25A33, SLC25A36, SLC44A5, SLC7A11, SLCO1A2, SLCO4C1, SLITRK6, SMC3, SMC5, SMCHD1, SNCAIP, SON, SOX8, SPAG9, SPIB, SPIC, SPIN1, SPINK1, SQLE, SREK1, SSBP2, ST13, SUCNR1, SULF1, SYBU, SYNC, SYNCRIP, TBL1XR1, TC2N, TCF4, TFAM, TFEC, TFG, TFPI, TGFB2, TGS1, THAP6, THRAP3, TMEM158, TMTC1, TNC, TNFRSF11A, TNFRSF11B, TNFRSF19, TOP1, TOP2A, TPR, TRIM2, TRIM36, TRIM5, TRNT1, TRPA1, TSLIG3A, TSLIG3B, TTC14, TTC3, TWSG1, UBE2W, UBXN4, UGT2A3, UGT8, USO1, USP1, USP16, USP18, USP37, VASH2, VPS35, VWDE, WASHC4, WASL, WDFY1, WDR3, WDR72, XAF1, XKR4, ZBTB10, ZC3H11A, ZFY, ZMAT3, ZMYM2, ZNF22, ZNF277, ZNF567, ZNF678, ZNF804A, ZPLD1

Column: 41598_2024_51681_MOESM3_ESM.xlsx-Supplementary_Table_2-Unnamed_92
Genes (29): ARHGAP4, AURKA, BAD, BAK1, BID, CCND1, CCNE1, CCNE2, CCNO, CD9, CFLAR, ENO2, FGF2, FGFR3, GRAMD4, HSP90B1, IFNA2, MAP3K14, MAP3K5, MMP16, PAWR, PLPPR4, RAD52, RFC3, SERPINF2, TNFSF9, TP53BP2, TP73, VEGFB

Column: 41598_2024_51681_MOESM3_ESM.xlsx-Supplementary_Table_2-Unnamed_93
Genes (103): ABCB9, ABCG5, AKAP9, ALK, AMPH, ANO1, ASMT, CA8, CCDC81, CD24, CDC14A, CHIA, CNTNAP2, COL1A1, CRP, CSF3, CXCL12, CYP3A43, DLG2, DPYSL4, DZIP1, EAF2, EFCAB11, EIF3K, EREG, F9, FAM135A, FCHO1, FCN2, FOXA2, FRS2, GATM, GDF11, GNRH1, GPR17, HAPLN1, HOXA7, HPGD, IFNA8, IGFBP5, IL13RA2, KCNJ15, KHDC1L, KIDINS220, KISS1, KLF9, KLHL11, KLRC1, KRT81, KYNU, LAMA4, LRP2BP, LRRC31, MAGEA3, MAGED4B, MARCHF1, MDM2, MEOX2, MMP1, MTAP, MTMR7, MYEF2, MYOM1, NIPAL3, NKAIN1, NLGN4Y, P2RX2, PDGFRA, PLCB1, PLEKHS1, PLN, PLP1, PRKN, PTGS2, PTPRN2, RADX, RAP1GAP2, RARA, RGS2, ROBO1, SERPINB2, SIGLEC8, SOX4, SPANXA1, SPANXB1, SSX1, SSX2, STX11, SULT1C2, THAP9, TNC, TRIM23, TSPAN12, TTC9, USP9Y, UTY, VCL, XYLB, ZBED4, ZDHHC17, ZNF257, ZNF682, ZNF750

Column: 41598_2024_51681_MOESM3_ESM.xlsx-Supplementary_Table_2-Unnamed_94
Genes (5): CKAP4, DAD1, DLX4, DNER, TYMS

Column: 41598_2024_51681_MOESM3_ESM.xlsx-Supplementary_Table_2-Unnamed_95
Genes (18): CDH1, CLK1, CTSL, DARS1, DLX4, EIF1, ENO2, FOXC1, GARS1, GLRX, KRT18, LGALS3, NR4A1, SARS1, SAT1, SYBU, TRIP6, WARS1

Column: 41598_2024_51681_MOESM3_ESM.xlsx-Supplementary_Table_2-Unnamed_96
Genes (25): ALG3, CKAP4, CPLX2, CXCL1, DAD1, DNER, ECH1, GNAI2, GNAS, HNRNPUL1, HSP90AB1, IER3, METAP2, MRPS22, PSMD2, PTTG1, SLC16A9, SNRPF, TFAP2A, TMSB4X, TUBA3C, TUBA3D, TUBA4A, TUBB, UBA1

Column: 41598_2024_51681_MOESM3_ESM.xlsx-Supplementary_Table_2-Unnamed_97
Genes (40): ANKRD50, APPL2, BLTP2, BMPR2, CA2, CCDC74B, CDH11, CSNK1A1, CTSK, DKK3, DNALI1, ECI1, ETFB, FAM110C, FMOD, GLI3, GOLM1, HDGFL3, HSD11B2, ITGBL1, KLHL2, MID1IP1, NEURL1B, NQO1, PIGT, PRKD1, PRKG1, PRRX2, RGP1, RPL23A, SCAMP1, SH3BP4, SLC9A2, SYNJ2BP, TPPP3, UBE2Q2, UNC119, VEZF1, ZFHX3, ZNF395

Column: 41598_2024_51681_MOESM3_ESM.xlsx-Supplementary_Table_2-Unnamed_98
Genes (33): ART3, ATAD3A, CCL2, CD19, DENND1B, DNTTIP2, EEF1D, EML4, GLMN, KCNN4, KDM2B, MTF2, MYBL1, MYC, OGG1, PACSIN3, PIM2, POU2AF1, PPP1CB, PUM3, REXO2, RRP1, RRP1B, RTCA, SERBP1, SLC11A2, THEMIS2, TRIP6, UCHL5, VPREB3, VRK2, WDR43, ZPR1

Column: 41598_2024_51681_MOESM3_ESM.xlsx-Supplementary_Table_2-Unnamed_99
Genes (224): ABRACL, ADAMTS7, ADM, AGFG1, AMD1, ANLN, APOBEC3B, ASNS, ASS1, ATAD3A, ATL3, ATP1B3, BCL11A, BCL2A1, BIN1, BIRC2, BLM, BTG3, BUB1, C21orf91, CA9, CCL18, CCL5, CCNB2, CCNC, CD180, CDC20, CDCA8, CDH3, CDK2AP1, CEBPG, CENPA, CEP55, CHI3L1, CHIC2, CHST2, CLCN4, CORO1C, CREB3L2, CSRP2, CSTB, CTPS1, CTSC, CTSV, CX3CL1, CYB5R2, CYBA, CYBB, DAPK1, DEF8, DEFB1, DESI2, DSC2, DUSP2, DUSP9, DYSF, EGFL6, EML4, ENO1, EPHA2, FABP7, FAM171A1, FAM20A, FANCA, FDX1, FIRRM, FNDC3B, FOXC1, FSCN1, FZD9, GABRP, GAPDH, GAPDHS, GATAD2A, GBP1, GDF5, GLIPR1, GMPS, GOLT1B, GPRC5B, GPRIN2, GPSM2, H1-1, HDGF, HEBP2, HIF1A, HJURP, HK3, IDO1, IFNAR2, IFRD1, IL15RA, ILF2, IMPA2, INHBC, IQCJ-SCHIP1, ITGB2, JRKL, KATNA1, KCNK5, KCNN4, KIF1B, KIF2C, KRT16, KRT23, KRT6B, KRT7, LAD1, LAMP3, LDHB, LGALSL, LILRB3, LMO4, LPIN1, LPXN, LYN, MALL, MAPRE2, MARCO, MCM5, MCM6, MEAK7, MELK, MEMO1, MID1, MMP7, MPZL1, MRAS, MSN, MTMR2, MYBL2, MYO10, NASP, NCAPD2, NCK1, NDRG1, NF2, NFKBIE, NMB, NMI, ODC1, OPTN, P2RY6, PADI2, PDCD5, PDIA6, PDXK, PDZK1IP1, PEDS1, PFKP, PGM1, PHACTR2, PHGDH, PIM1, PIMREG, PKP1, PLEKHG1, PLSCR1, PLTP, PPP1CB, PRIM2, PROM1, PSAT1, PSME4, PSMG1, RAB6B, RAD54L, RARRES1, RBMS1, RCAN1, RDX, RNF114, RRP1, RSRC1, RSU1, S100A10, SAMD4A, SEM1, SERBP1, SFT2D2, SH3BP1, SLC2A5, SLC2A6, SLC35C1, SLC43A3, SMCO4, SNN, SOD2, SOX10, SRGN, SRSF7, ST14, ST8SIA1, STEAP3, STIL, SYNCRIP, TBC1D1, TBPL1, TCN2, TES, THEMIS2, TM4SF1, TMCC2, TMEM123, TMEM45A, TMSB10, TNF, TNFAIP3, TNFRSF21, TOPBP1, TRIM29, TRPV6, TTC7A, TTK, TTYH1, UBE2E3, UCHL3, UCK2, UGP2, UGT8, UQCRH, VGLL1, WARS1, YBX1

Column: 41598_2024_51681_MOESM3_ESM.xlsx-Supplementary_Table_2-Unnamed_100
Genes (147): ABAT, ABCA3, ACADSB, AFF1, APPL2, AQR, BAG1, BCL2, BHLHE40, BRD8, BTBD9, BTF3, C3orf18, C4A, CA12, CAMLG, CCDC106, CCDC74B, CCNG2, CELSR1, CERS2, CERS6, CHAD, CHD6, CHRD, CIRBP, CISH, COX6C, CXXC5, CYB5R1, DBNDD2, DELE1, DNAJC12, DNALI1, ECI1, EEIG1, ELOVL5, EML2, ERBB3, ERBB4, ESR1, EVA1B, EVL, FAAH, FAM110C, FAM174B, FAN1, FARP2, FBP1, FGD3, FOXA1, FUT8, GADD45G, GATA3, GFRA1, GLI3, GPD1L, GPR162, GREB1, HDAC11, HEXIM1, HHAT, HMGCL, HNRNPA1, HSD17B4, HTT, IGBP1, IGFBP4, IL6ST, INPP5J, IRS1, ITPK1, KCTD3, KDM4B, KIAA0232, KIF13B, KIF16B, KRT18, LAMB2, LONRF2, LRBA, LRIG1, LZTFL1, MACIR, MAGED2, MAN2B2, MAST4, MCCC2, MED13L, MINDY1, MREG, MRPS27, MYB, MYLIP, MYO5C, NAT1, NEDD4L, NEK9, NHERF1, NPDC1, OVOL2, P4HTM, PBX1, PCSK6, PEX19, PIGT, PPP1R26, PREX1, PTP4A2, PTPRT, QDPR, RAB11FIP3, RARA, RBM47, RETREG1, RNF103, SCAMP1, SCCPDH, SCUBE2, SEC14L2, SLC16A6, SLC35E2B, SLC39A6, SNX1, SOX12, SPDEF, SPEF1, SREBF1, STARD10, SYBU, SYNGR1, TBC1D9, TCEAL1, TFF3, TMBIM4, TMBIM6, TOGARAM1, TP53INP1, TPBG, TSPAN13, TUSC2, UGCG, VAV3, WDR6, XBP1, ZBTB40, ZNF587

Column: 41598_2024_51681_MOESM3_ESM.xlsx-Supplementary_Table_2-Unnamed_101
Genes (109): ADGRG6, ADM, AGFG1, ARMC1, ASNS, ASPM, ATAD2, AURKA, BIRC5, BNIP3, BUB1, CA9, CCNB2, CCNE2, CDC25B, CDC42BPA, CDK16, CENPA, CENPN, CKS2, CMC2, COL4A2, CP, CTPS1, CTSV, DCK, DEGS1, DENND11, DEPDC1, DIAPH3, DLGAP5, DTL, ECT2, ESM1, EXT1, EZH2, FBXO5, FLT1, GBE1, GGH, GMPS, GNAZ, GPSM2, HACD2, HJURP, HMGB3, IGFBP5, INAVA, INTS7, IVNS1ABP, KIF14, KIF21A, LPCAT1, LRP12, MAD2L1, MAPRE2, MCCC1, MCM6, MELK, MGAT4A, MLLT10, MMP9, MRPL13, MTDH, MTMR2, NDC80, NDRG1, NMB, NMU, NUSAP1, ORC6, OXCT1, PALM2AKAP2, PAQR3, PFKP, PGK1, PIMREG, PIR, PITRM1, PLAAT1, PLEKHA1, PRAME, PRC1, PSMD2, PSMD7, PTDSS1, RAB6B, RAD21, RFC4, RRAGD, SACS, SERF1A, SLC2A3, SLC7A1, SMC4, SPC25, STK3, STMN1, STX1A, SYNCRIP, TFRC, TK1, TMEM45A, TMEM65, TMEM74B, TRIP13, TSPYL5, UCHL5, VEGFA

Column: 41598_2024_51681_MOESM3_ESM.xlsx-Supplementary_Table_2-Unnamed_102
Genes (45): ACADS, ALDH4A1, ALDH6A1, AP2B1, BBC3, BTG2, CCDC74B, CCN4, CHPT1, CIRBP, EBF4, ECI2, ELAPOR1, ERGIC1, EVL, FBP1, FGF18, FUT8, GSTM3, INPP5J, IP6K2, KIAA1217, KIF3B, KRT18, LAMP5, LETMD1, MATN3, MS4A7, MYLIP, MYRIP, NEO1, PCSK6, PDIA4, PEX12, QDPR, RAB27B, RBP3, RPS4X, SCUBE2, SEC14L2, SPEF1, STK32B, TBC1D9, TBX3, TGFB3

Column: 41598_2024_51681_MOESM3_ESM.xlsx-Supplementary_Table_2-Unnamed_103
Genes (49): ADGRG6, ALDH4A1, AP2B1, BBC3, CCN4, CCNE2, CDC42BPA, CENPA, CMC2, COL4A2, DCK, DIAPH3, DTL, EBF4, ECI2, ESM1, EXT1, FGF18, FLT1, GMPS, GNAZ, GSTM3, IGFBP5, LPCAT1, MCM6, MELK, MMP9, MS4A7, MTDH, NDC80, NMU, NUSAP1, ORC6, OXCT1, PALM2AKAP2, PITRM1, PLAAT1, PRC1, RAB6B, RFC4, SCUBE2, SERF1A, SLC2A3, STK32B, TGFB3, TMEM65, TMEM74B, TSPYL5, UCHL5

Column: 41598_2024_51681_MOESM3_ESM.xlsx-Supplementary_Table_2-Unnamed_104
Genes (14): ABCG2, COCH, CRYBG1, MCAM, MICAL2, MXRA7, PRKD3, QPCT, SNAP25, SORBS2, SUSD5, TAOK3, TCF4, THSD7A

Column: 41598_2024_51681_MOESM3_ESM.xlsx-Supplementary_Table_2-Unnamed_105
Genes (14): ACOT11, ANAPC15, BCL2L14, CEP57, COL2A1, FUT3, GABRQ, GAS2, MYH2, PARP4, RFX7, TNFSF10, ZNF362, ZSWIM8

Column: 41598_2024_51681_MOESM3_ESM.xlsx-Supplementary_Table_2-Unnamed_106
Genes (31): ABLIM1, ACACB, AP2A2, ARHGDIB, BICD1, C3, CAPN2, CD44, CLN8, CNKSR1, DUSP4, EIF4EBP3, ETV2, FKBP2, GFOD2, GOLM1, IL18, LST1, MAP4, METTL25B, MMP23B, NEFL, NEURL1, OR12D2, ORC3, PHF11, SLC35A1, TACC2, TESPA1, TNFSF13, ZFP36L2

Column: 41598_2024_51681_MOESM3_ESM.xlsx-Supplementary_Table_2-Unnamed_107
Genes (22): ATAD2, CBX3, CCNE2, CENPU, EEF1A2, FEN1, GTSE1, H4C8, HDGFL3, KPNA2, MYRF, NCAPG2, PGAP6, PLK1, POLQ, PPP1CC, PSMC2, SMC4, SUPT16H, UCKL1, YIF1A, ZCCHC8

Column: 41598_2024_51681_MOESM3_ESM.xlsx-Supplementary_Table_2-Unnamed_108
Genes (42): ALDH3A2, CA5B, CD1A, CD1C, CEBPA, CEP170B, CLEC10A, CLEC3B, CLIC3, CRY2, CST3, CST5, CTNNBIP1, CXCL14, DHRS1, DPYSL2, EMX2, F10, FGD3, GPRIN2, HLA-DQB1, HOXA9, KCTD11, KIAA0930, KRTAP19-1, LGALS2, LSP1, LTB, P2RY14, PCP4, PI16, PIK3IP1, PROM2, PTGDS, RNF125, SPINT2, SPPL3, ST6GALNAC6, STMN2, TOM1L2, TXNIP, XCL1

Column: 41598_2024_51681_MOESM3_ESM.xlsx-Supplementary_Table_2-Unnamed_109
Genes (160): ANLN, ARF4, ASPM, ATAD2, AURKA, BIRC5, BUB1, C8orf33, C9orf40, CACYBP, CCNB1, CCNB2, CCT4, CCT5, CCT7, CDC45, CDC6, CDCA5, CDCA8, CDK1, CDKN3, CDON, CENPA, CENPF, CENPN, CEP55, CHEK1, CHORDC1, CHTOP, CKS1B, CKS2, CLASP1, CMSS1, CNN3, CREM, CTNNAL1, DCBLD2, DDX18, DHFR, DLGAP5, DNAJA1, DONSON, DPH3, DSCC1, DTYMK, ECT2, EEPD1, ENY2, EXO1, FAM216A, FERMT2, GEMIN6, GINS2, GJC1, GLRX2, GMNN, GMPS, GPN3, H2AZ2, HSPA4, HSPA5, HSPD1, HTRA2, IMMT, IPO7, IWS1, KDELR2, KIF11, KIF18B, KIF2C, KIRREL1, KNSTRN, KNTC1, KPNA2, MAP4K4, MCM4, MCM6, MELK, MRPL32, MRPS10, MRPS16, MRPS17, MRPS5, MSANTD3, MSH6, MTERF3, NANS, NASP, NCAPG, NCAPG2, NCAPH, NCBP1, NDC80, NEIL3, NEK2, NME1, NSD2, NUDCD1, NUDT4, NUF2, OGG1, OLA1, PAICS, PARPBP, PCDH17, PCLAF, PCNA, PHF14, PLEKHG2, PLOD2, PRC1, PRIM2, PRPF38B, PSMC3IP, PTTG1, PTTG2, PWP1, RACGAP1, RAD54L, RANBP1, RBM33, RBMX, RFC4, RFC5, RHBDL2, RPA3, RRM2, RSRC1, SGO2, SHCBP1, SKA2, SMARCA5, SMC2, SNRPG, SPAG5, SPC25, SRP19, SRSF10, SSR3, SUPT7L, SURF4, TAF1A, TARS1, TCOF1, TIMELESS, TK1, TLCD5, TOP2A, TRUB2, TSLIG3A, TYMS, UBE2T, UBFD1, UGGT1, UHRF1, VMA21, XPO1, ZNF367, ZNF587, ZWINT

Column: 41598_2024_51681_MOESM3_ESM.xlsx-Supplementary_Table_2-Unnamed_110
Genes (335): ABCB7, ACAD8, ADH5, ADSL, AK4, ALDH7A1, ALDOC, AMOTL2, ANP32E, APEX1, ATP5PF, ATP5PO, AURKA, AURKB, BANF1, BAX, BCAT1, BIRC5, BLM, BRIX1, BTF3, BUB1, BUB1B, BUB3, CBX3, CCNA2, CCNB2, CCNC, CCND1, CCND2, CCNF, CCT5, CDC20, CDC34, CDC6, CDC7, CDCA3, CDCA5, CDCA7, CDCA8, CDK1, CDK4, CDKN1C, CDKN3, CHAF1A, CHEK1, CHEK2, CISD1, CKAP2, CKS1B, CKS2, CLPP, COQ3, COX5B, CRABP2, CSE1L, CSRP2, CTNNA1, CTSC, CYCS, DAP3, DARS2, DBF4, DDX18, DEK, DHX9, DLAT, DLGAP5, DNMT1, DPP3, DTL, DTYMK, E2F3, EBNA1BP2, ECHS1, EEF1E1, EEF2, EIF2S2, EIF2S3, EIF3A, EIF3I, EIF3K, EIF3L, EIF4A1, EIF4B, EIF4EBP1, EIF6, ELOVL6, EMC8, ENO1, ERCC6L, ERP29, ETFA, EXO1, EXOSC7, FARSA, FBL, FDPS, FGFR1, FH, G3BP1, GARS1, GART, GEMIN2, GEMIN6, GJA1, GLDC, GLO1, GMNN, GNA14, GNL3, GNPDA1, GSPT2, GTSE1, HADH, HAT1, HAUS1, HDAC1, HELLS, HMGB2, HMGN5, HNRNPA1, HNRNPAB, HNRNPK, HNRNPL, HSPA14, HSPA9, HSPE1, IARS1, IPO9, JPT1, KGD4, KIF11, KIF20A, KIF22, KIF23, KIF4A, KPNA2, KPNA6, KRAS, LBHD1, LMNB1, LSM10, LSM2, LSM4, LSM5, LYPLA1, MAD2L1, MAIP1, MAPK13, MCM2, MCM3, MCM4, MCM5, MCM7, MID1IP1, MRPL11, MRPL12, MRPL13, MRPL15, MRPL16, MRPL37, MRPL39, MRPL4, MRPS17, MRPS18B, MRPS2, MRPS28, MRPS30, MRTO4, MSH2, MTF2, MTHFD2, MYBL2, MYC, NAP1L1, NASP, NCAPD2, NCAPH, NCBP2, NDC80, NDUFA11, NDUFA9, NDUFAB1, NDUFB10, NDUFB7, NDUFB8, NDUFS2, NEK2, NHP2, NIFK, NIP7, NIPSNAP1, NLN, NME2, NME4, NONO, NOP10, NOP2, NT5DC2, NTHL1, NUCLEOLIN, NUDCD2, NUP107, NUSAP1, ORC1, OTX2, PA2G4, PABPC1, PARP1, PCNA, PDCD2, PDHA1, PDIA4, PDPN, PHB1, PHC1, PHF5A, PIPOX, PLK1, PLK4, POLD1, POLE2, POLR2F, POLR3K, POP7, PPM1G, PPP4C, PRDX1, PRIM1, PRIM2, PRMT1, PRMT3, PROM1, PRPS1, PSMA5, PSMA7, PSMB5, PSMB6, PSMD14, PSME3, PUS1, RAB34, RACGAP1, RAD18, RAD23B, RCC1, RCC2, RCN2, RFC3, RNPS1, RPA2, RPA3, RPL10A, RPL13, RPL22, RPL27A, RPP40, RPS12, RPS16, RPS19, RPS23, RPS27, RPS3, RPS5, RPS8, RPSA, RRM1, RRM2, RUVBL1, RUVBL2, SARS1, SDHC, SDHD, SEPHS2, SERPINH1, SET, SINHCAF, SLC16A1, SLC25A5, SLC2A1, SMC2, SMC4, SNRNP40, SNRPA, SNRPA1, SNRPD1, SNX5, SOX2, SPAG5, SQLE, SRSF10, SS18, SSB, STIP1, STOML2, SUMO1, TCF19, TCF7L1, TCOF1, TEAD2, TERF1, TGIF1, TGIF2, THOC3, TIMCC, TIMM13, TIMM44, TIMM8A, TIMM8B, TMEFF1, TOP2A, TP53, TRIP13, TRIP6, TTK, U2AF1, UBE2G1, UBE2V2, UGDH, UQCR11, UQCRH, UTP18, VBP1, VRK1, WBP11, WDHD1, WDR77, WEE1, XPO1, XRCC5, YAP1, YY1, ZIC3, ZNF22

Column: 41598_2024_51681_MOESM3_ESM.xlsx-Supplementary_Table_2-Unnamed_111
Genes (183): ADAMTS1, ADIRF, AGR2, AHNAK2, AKAP12, AKR1C1, AKR1C3, ANXA8, AQP3, ARHGAP29, ARHGDIB, ARID5B, ARL4C, ASAH1, AXL, BICC1, BST2, CAPG, CCN1, CD24, CD55, CDA, CDC50B, CDH1, CDH3, CHST15, CLDN4, CLDN7, CLU, COL18A1, COL4A1, COL4A2, COL6A2, CRYBG1, CST6, CSTB, CTSH, CXADR, CXCL1, DAPK1, DCBLD2, DKK3, DSE, DTX4, DYNLT3, EEF1A2, EFEMP1, EFNB2, EHF, EMP3, EPAS1, EPB41L2, EPCAM, EPS8, ERAP2, ESRP1, F2RL1, FABP5, FBLN1, FGF2, FKBP11, FN1, FOSL1, FXYD3, FYN, GALNT1, GALNT14, GALNT3, GATA3, GJA1, GJB3, GLIPR1, GLUL, GNG11, GPR87, GRAMD2B, GSTM3, H2BC12L, HMGA2, IGF2BP2, IGFBP3, IGFBP6, IGFBP7, IL1A, ITGB4, JAG1, JUP, KCNK1, KLF5, KRT17, KRT18, KRT19, KRT7, KYNU, LAD1, LAMA3, LGALS3, LIMA1, LIMCH1, LOXL2, LPAR1, MAGEA3, MAOA, MAP1B, MAPK13, MEST, MSN, MT1E, MT1F, MT1G, MT1H, MT1X, MT2A, MTUS1, NEDD9, NMU, NNMT, NR2F2, OLR1, PALM2AKAP2, PDGFC, PERP, PIR, PKP3, PLAC8, PLAGL1, PLIN2, PODXL, PPL, PTGER4, PTGES, PTGS2, RAB25, RAB31, RAC2, RBPMS, RGS20, RHOBTB3, RNF128, S100A14, S100A2, S100A4, S100A6, S100P, SACS, SCNN1A, SERPINE1, SFN, SH3YL1, SIRPA, SLC27A2, SLPI, SMURF2, SNAI2, SOX9, SPINT1, SQOR, SRGN, ST14, TACSTD2, TFPI2, TGFBI, TGM2, THBS1, TIMP3, TM4SF1, TNFAIP2, TNFRSF21, TPM2, TRIM29, TSPAN13, TSPAN4, TUBA4A, TUBB6, TXNIP, UGCG, UGT1A10, VCAN, VGLL1, VIM, WNT5A, WWTR1, ZNF22

Column: 41598_2024_51681_MOESM3_ESM.xlsx-Supplementary_Table_2-Unnamed_112
Genes (9): BIRC5, CCNA2, CCND3, CCNE2, CDKN2C, EMP1, MYO18A, TGFBR3, TJP2

Column: 41598_2024_51681_MOESM3_ESM.xlsx-Supplementary_Table_2-Unnamed_113
Genes (20): CCNG2, CDKN1A, DCN, DENND2B, ECM2, EGFR, ENPP2, FN1, GADD45A, HYOU1, IGFBP1, ITGA2, JUNB, MMP16, PLAU, PPP1R15A, RHOQ, SEL1L, SERPINE1, VEGFA

Column: 41598_2024_51681_MOESM3_ESM.xlsx-Supplementary_Table_4-Core_genes_based_on_WGCNA_screening
Genes (71): ANLN, ASPM, AUNIP, AURKA, AURKB, BIRC5, BUB1, BUB1B, C16orf89, CCNA2, CDC20, CDC25C, CDC45, CDC6, CDCA2, CDCA3, CDCA5, CDK1, CDKN3, CENPA, CENPE, CENPI, CEP55, CIP2A, CKAP2L, DEPDC1, DEPDC1B, DLGAP5, ERCC6L, ESPL1, EXO1, FOXM1, GTSE1, HJURP, KIF14, KIF15, KIF18B, KIF23, KIF2C, KIF4A, KIFC1, MCM10, MELK, MTFR2, MYBL2, NCAPG, NCAPH, NDC80, NEK2, NUF2, OIP5, ORC1, PIMREG, PLK1, POLQ, RAD54L, RRM2, RUMY1, RUMY2, RUMY4, SGO1, SKA1, SPC25, TICRR, TOP2A, TPX2, TRIP13, TROAP, TTK, UBE2C, UHRF1

Column: 41598_2024_51681_MOESM3_ESM.xlsx-Supplementary_Table_7-DEGs_for_CMap
Genes (108): ABCC2, ADGRF4, AKR1B10, AKR1B15, ANLN, APCDD1L, ASPM, AURKB, BIRC5, BUB1, BUB1B, CCNA2, CCNB2, CDC20, CDC25C, CDC45, CDC6, CDCA2, CDCA3, CDCA5, CDKN3, CENPA, CENPE, CENPI, CEP55, CKAP2L, CLSPN, COL11A1, CTSV, CYP4F3, DEPDC1, DEPDC1B, DLGAP5, ESCO2, ESPL1, EXO1, FGB, FOXM1, GAL, GJB3, GNG4, GPR87, GREB1L, GTSE1, HHIPL2, HJURP, HMMR, HTR1D, IGF2BP1, IGF2BP3, IL36RN, KIF14, KIF18B, KIF23, KIF2C, KIF4A, KLK6, KNL1, KRT16, KRT6A, KRT6B, KRT6C, LY6K, MAGEA3, MAGEA6, MCM10, MELK, MTFR2, MUC16, MYBL2, MYEOV, NCAPG, NCAPH, NDC80, NEIL3, NEK2, NUF2, OIP5, ORC1, PAEP, PBK, PIMREG, PLK1, POPDC3, PPP2R2C, PRR11, PTPRH, PTPRN, RAB3B, RGS20, RIMS2, RRM2, RUMY1, RUMY2, RUMY4, SERPINB5, SGO1, SKA1, SKA3, SPC24, SPC25, TESMIN, TICRR, TNNT1, TPX2, TROAP, TTK, UBE2C

Column: 41598_2024_51681_MOESM3_ESM.xlsx-Supplementary_Table_7-Unnamed_1
Genes (61): ADAMTS8, ADH1B, ALPL, AMY1A, AQP4, AQP5, ATP13A4, C16orf89, C4BPA, C7, CACNA2D2, CD207, CFAP221, CHIA, CLDN18, CLDN2, CRYM, CYP4B1, DLEC1, DMBT1, ECRG4, F11, FCER1A, FCGBP, FOLR1, GFRA3, GGT6, GGTLC1, GKN2, GLB1L3, HABP2, HLF, IRX2, KIAA0408, LRRC31, NAPSA, NR0B2, PAX7, PCDH20, PEBP4, PGC, PIGR, PLA2G1B, PPP1R1B, PRDM16, PRMT8, ROS1, SCGB1A1, SCGB3A1, SCGB3A2, SCTR, SFTPA1, SFTPA2, SFTPB, SFTPC, SFTPD, SUSD2, TDRD10, VEGFD, VSIG2, WIF1
